Paper: PMC7596811
Source: Rummagene, which extracts columns of genes from supplementary tables. Genes are given as human symbols even where the study used another organism, and not in the table's order.

Column: JEM_20200600_TableS7.docx-0-Primers
Caption: of HPRT1. A list of the probes used in this study is supplied in **Table S7**  is a list of primers used in this study for RT-qPCR  Click here for additional data file
Genes (13): COPA, GAPDH, HPRT1, IFI27, IFI44L, IFIT1, IFNA2, IFNB1, IFNL1, ISG15, RSAD2, SIGLEC1, STIM1
